Paper: PMC5522125
Source: Rummagene, which extracts columns of genes from supplementary tables. Genes are given as human symbols even where the study used another organism, and not in the table's order.

Column: oncotarget-08-43035.nxml--Gene
Caption: The gene expression signature incorporated 49 genes (Table **2**)  Elastic net coefficients of 49 genes in the gene expression signature based on Gleason score (GS)PDGFBASPNFOXS1SMC4FAM72BITGBL1LPPR4SPAG1BUB1GOLGA7BCENPFGDF3MAPK8IP2ESM1PRC1MYT1LRFN2SHCBP1AHRRCBX2GMNNNUF2STC2RAI14FGF14ZNF467TMEM132EFAM72DCST2KIF14APLNRDLGAP5CENPEIGSF1NAAAASPASLC22A1TAOK3C2orf88NCAPD3GLB1L3PAGE4ANO7EDN3TPT1ADPGKPACSIN3GLB1L2PLOD1
Genes (49): ADPGK, AHRR, AKAP19, ANO7, APLNR, ASPA, ASPN, BUB1, CBX2, CENPE, CENPF, CST2, DLGAP5, EDN3, ESM1, FGF14, FOXS1, GDF3, GLB1L2, GLB1L3, GMNN, GOLGA7B, IGSF1, ITGBL1, KIF14, LRFN2, MAPK8IP2, MYT1, NAAA, NCAPD3, NUF2, PACSIN3, PAGE4, PDGFB, PLOD1, PLPPR4, PRC1, RAI14, RUMY2, RUMY4, SHCBP1, SLC22A1, SMC4, SPAG1, STC2, TAOK3, TMEM132E, TPT1, ZNF467
